Paper: PMC4850140
Gene lists read by software from the paper's tables and supplementary files (Rummagene). Names were converted to human gene symbols, whatever the organism studied; row order is not kept.

Column: 12079_2015_Article_312.nxml--Gene
Caption: Kit (Qiagen, Hilden, Germany), according to the manufacturer’s instructions. RNA was quantified using a NanoDrop-**1**  Primers for the genes used for qPCRWNT2WNT4WNT7BRSPO2SFRP4SULF1ACTA2COL1A1COL3A1GAPDHYWHAZ
Genes (11): SFRP4, WNT7B, WNT2, YWHAZ, GAPDH, ACTA2, SULF1, RSPO2, WNT4, COL3A1, COL1A1
